Paper: PMC10028977 (part 2 of 2)
Source: Rummagene, which extracts columns of genes from supplementary tables. Genes are given as human symbols even where the study used another organism, and not in the table's order.

Column: media-3.xlsx-non-tumor-specific-gene
Caption: DPM1 (E6.1-E8.2) are broadly present in normal tissues (BayesTS score = 0.864) (Figure 2C, **Supplementary Table 3**)
Genes (2441): BIN1, SRSF2, TMEM129, LYAR, MRPL39, RAB6A, NBPF19, MYBBP1A, FECH, MVD, VARS2, SHISA5, SLC66A2, NFYC, ABHD3, TRNAU1AP, PHGDH, MINK1, YJU2B, TBC1D3F, COG7, MPND, ANAPC5, BLVRA, ZNF688, MRPL28, PAAF1, DDX18, PPM1M, TRIM44, COPS3, COL16A1, IAH1, PQBP1, WDR11, VSIR, NBPF14, USP8, IFI27L1, NBPF12, ANAPC1, MBIP, PRKRA, HERPUD2, SPRYD7, RMND5B, ATAD3C, MARF1, PXMP2, NUP160, PKD1, PCNP, MLH1, RAB34, GPHRB, CLCN7, TRIP6, EXOSC9, ARIH1, FLOT2, SHMT2, SEC22C, TMEM127, UBE2J2, SNX6, UBXN11, HTATSF1, ERCC1, UBA2, TAF1D, VMA12, NBR1, ASS1, TARS2, GUCD1, WDR41, ABHD12, FAHD2B, FBXO7, DCAF6, ARL2BP, MYLK, RPS6KB1, PRPSAP2, FN3KRP, ZFAND5, ZNG1C, BECN1, AMD1, SGCB, GLG1, DAP3, COPS7A, TRAPPC11, IFRD1, NAPRT, ZNHIT3, LIMS2, SNAPC5, YY1AP1, PDE4DIP, CTCF, NCOA6, MYO1D, IFFO1, RTEL1, MICU1, DHRS1, CNTROB, ARMC8, ORC3, MRI1, HDHD5, SFXN3, KAT5, NTHL1, TCF25, MRPL49, NSMAF, TRMT1, SPOUT1, IDH3A, HDAC10, RNF19B, RESF1, CEP250, MDP1, TPGS1, QRICH1, FAXDC2, HACL2, UBE3C, EGFL7, HSDL2, HEXD, BCAR1, ERCC2, CDC50A, OSGEP, CYTH1, VTA1, LONRF1, GNAS, RBM39, AOPEP, NUDCD3, ITGA7, XPO6, HNRNPL, MAPK14, DYNLL1, USF1, ANAPC2, GMDS, SAP30L, ST7, ZNF316, PNPLA4, STAU2, FBXL5, PIAS4, GOLGA8A, SRRM1, DCAF8, SLC25A20, PTRH1, ZFYVE19, LLGL1, MED24, FLAD1, KLHL12, WIPI1, BRAT1, GARS1, PTPN2, TBC1D20, NECAB3, LEMD2, CWF19L1, ANO10, CDK13, PLPP5, TCEA2, INSIG1, STMN1, RXRA, ARHGEF11, CLPX, LGMN, SLC33A2, MAN2B1, SCARB2, ZDHHC6, MED4, MFN2, CRLS1, HMBS, ACP1, YTHDF1, LSM5, APLP2, NUP98, ACADS, WDR26, NAP1L1, POLB, STAB1, PHF21A, TBCD, PTPRF, ING4, SDHAF3, BCL2L13, TPCN2, IFNGR2, ERGIC1, DENND1A, UBAP2L, ELF1, LOC102723553, PSMG1, KLF9, DOP1A, NCBP2, THAP7, G3BP2, CSK, ATG9A, SLTM, TCF3, SIRAL2, ATG16L2, POLL, PPIH, SF3A1, C1QC, PTS, AZI2, METTL5, ZMYM2, AKAP10, CHFR, MCAM, SUN1, ATOSA, SNX12, GTF2H2, MAN2A2, LUC7L, C17orf75, GALE, THOC5, DDX3X, PCNT, ZC3H7A, SBNO2, SLC12A9, ACOT9, UNC119, SCRIB, ABLIM1, METAP1, HIBCH, IRAK1, SDCBP, MOB4, NCAPD3, ACSS2, ELOC, SMARCD3, SNRNP40, AGAP4, G6PD, VPS26A, CCNK, POP5, AGFG2, CNOT2, MTSS2, ORC4, VPS35, BAZ2A, NMD3, ARHGEF10L, RPP30, MCTS1, KCTD2, GRAMD1A, MIDN, HIRA, DDX50, NCKIPSD, RP9, STXBP2, HECTD4, LTBP4, NELFA, ST3GAL4, UBA1, SNX13, ZNG1F, DCTN5, PMM1, POLR3H, ANAPC11, NPIPB13, NUMB, OSER1, CUEDC1, TAFAZZIN, PLK2, BCCIP, TBC1D3, PPIG, MED30, MED11, HMGN4, RBM4, NARS2, SLC41A3, MAN1B1, PLBD2, GAS2L1, SCAP, UFD1, CAND1, ACAA2, PIGK, NOP56, TUT4, HNRNPLL, DNAJC11, MSRA, STIM1, FUBP1, ATP6V1H, DPP3, PUM1, SPTAN1, CHD3, RELCH, ALG8, COX20, DPP9, PDK2, LRRC37A, SETD3, ERLIN2, EGLN2, USP19, BRD8, EVA1C, RMC1, TNFSF10, SEC24C, SEC23IP, AUH, EWSR1, GMFG, TMUB1, ALG13, RNF31, LRP5, NMRK1, INO80C, LRSAM1, NIPA2, ALG12, TARBP1, GIGYF1, LETM1, MTA3, ATXN2L, SPATA20, KDSR, MECR, BTG3, SNAPC3, COL1A2, NFRKB, CAV2, NDRG2, DPH7, TTC7A, RBM19, AZIN1, CAPN10, NT5DC2, ALDH9A1, PDLIM7, TUT1, INTS15, ICE1, PDS5B, LONP1, PAXX, N4BP1, PPP1R7, MTREX, FBXW2, DBN1, FRA10AC1, RPS23, TP53I11, PAK4, MRPS33, TYMP, DGCR2, RBM22, NFYB, EHD4, RAE1, CBX1, SKIC2, BTN2A1, CRY2, JAK1, PPFIA1, MED27, PRPF39, SEC14L1, GMPPB, JMJD6, KDM6B, NDEL1, TMEM50B, TPMT, MARCHF5, GNA11, AP2B1, TSPAN31, RABL2B, MBD1, CRYZL1, TBC1D1, UTRN, PXDC1, GPR137, NAPA, INTS14, PPP3CB, FAM120B, RAB3GAP1, SLC25A12, KPNB1, ELP3, POGK, DNTTIP2, KMT5B, SH3YL1, SLC35H1, SMIM20, NUP85, ATP2C1, RPS6KB2, FHIP2B, PIGU, NPIPB5, BMS1, SAFB2, LRRC37A2, PMS2, PIAS3, TMEM87A, PARVB, ESS2, ABR, CCAR1, MUS81, RCOR3, RPS2, RBM6, PHPT1, LIG1, STAU1, PRPF18, VPS41, PRPF40A, GPX4, MBOAT7, DGUOK, MEF2D, ARFGAP1, NPIPA1, PPP4R1, ALDH7A1, CIRBP, HNRNPA3, ADAM10, MIB2, IKBKG, UIMC1, PIGH, TM7SF2, NUDT3, GRIPAP1, LAMA5, RASSF1, CERS5, DALRD3, CYB5B, METTL26, HERC4, BUD13, INPP5K, TMEM106C, ZNF639, PEX6, PLGRKT, HYI, ZC3H3, TFPT, CSTPP1, ABHD10, ABHD16A, SMIM14, CD320, MYL6B, HEMK1, CPSF6, EXOSC1, LAMTOR3, SAFB, PNPLA6, DCPS, PPOX, NFIC, NOC2L, TRMT2A, GYG1, CKLF, PIR, REX1BD, TRAPPC8, PRMT7, ZC3H11A, MOB1A, MPP1, LAS1L, NIPBL, ALKBH2, ANKRD17, VPS13D, GBP2, CWC27, BABAM2, TRIM41, JOSD2, ANKRD10, NUBP1, SSBP2, SPPL2B, PLA2G12A, RAP1GDS1, AFTPH, PPARD, LAMB2, KANSL2, XPO1, KMT2B, SENP6, POLR3E, FBH1, HSBP1L1, DNAJB2, GOLGA8B, CAMK1, NET1, NARF, CCNB1IP1, VPS50, STAT2, PARP9, PHRF1, PRORP, MPI, MRPS11, RIT1, MRPL47, UBAC2, NFKBIL1, FUBP3, TSPAN7, GCC2, VDAC2, TTC31, KCTD10, IARS1, BLTP1, ARHGEF7, CTIF, EXT1, SNRPB2, MYO1C, BIRC6, P4HTM, ECI2, FASTK, PRKAG2, INTS8, RSU1, RAMP3, CEBPZOS, CC2D1A, PTPN12, DRAM2, ANTKMT, GTF3C1, ILF3, ERMARD, CIAPIN1, UBAP1, COP1, STK38, EVA1B, UBTD1, PCBP2, GTF2E2, PPP1R35, SORBS1, RARS2, LRRC42, RBCK1, OGDH, RNF167, SLC27A4, AAGAB, VPS26C, HINT1, BCAT2, WIPI2, MAD2L2, RRAS2, SETX, TXNRD2, SMN2, SEC23B, ACYP2, RNPEP, DTD1, MCMBP, SCOC, ARMC10, CDK5RAP1, SNX15, TXNDC11, BDH2, FNTA, MAPK1IP1L, PSMD14, DMTN, PLXND1, MROH1, SAP130, ACTR6, DECR2, SORT1, VKORC1, ZFAND1, GCSH, EIF2B4, NOMO2, MRPL44, JDP2, FNBP1, PIK3C3, IQCB1, PLOD1, SLC35D2, RBM42, NPIPB11, VRK3, PPCS, NPRL2, BIRC2, CRBN, SLC35B1, CCN1, GLOD4, TPRKB, HINFP, CDK7, FIG4, HDAC3, CPSF7, KIF13A, ASCC1, PTGES2, ARV1, TPM2, SKA2, CIAO3, CDC42SE2, BCR, LPCAT3, BZW2, PCED1A, PLXNB2, TMX4, TNS2, NDST1, PTPN1, SNAP23, ALKBH6, RAB40C, ITGB4, NUB1, POLR1C, PRRC2A, PKP4, RABGAP1, UCP2, ZDHHC3, TMEM18, FEZ2, GOLGA4, MTO1, GATD1, SAMD4B, PPM1B, TSN, MARS1, PWWP3A, RPIA, MDN1, NR4A1, NRDC, ITGB5, GIT1, CAMKK2, NQO2, GPCPD1, DGKZ, BOLA3, METTL17, STAG1, PLPBP, PTK2, MLLT6, ANXA4, TGFB1I1, PITRM1, DNAJC17, CBX7, OGFOD3, RAB18, KLHL2, PFKFB3, TMEM176B, RFC2, ANKRD13A, TMEM98, FGFR1OP2, SNRPA1, FOXK2, CORO7, PRPSAP1, KIFC2, MYO18A, BACC1, ANP32E, SUGT1, DHX38, MPPE1, DLGAP4, ATG4B, NPRL3, LARP1, RAD9A, AP2A2, NOL6, IL11RA, ACVRL1, ZNF414, TBC1D23, BCAS3, STYXL1, FHIP1B, DAXX, MRPS10, NAP1L4, NFKB2, TINF2, CROCC, SLC25A26, COQ5, MAP3K3, MTMR14, TRIM13, GTF2H4, CIRSR, MFSD1, SENP2, CEP63, LRBA, SMARCC1, DNM2, CLK2, TKFC, ZFAND3, CTNND1, RGPD5, ARFGEF1, STX7, URI1, BRD9, ATG12, CTDSP1, OGG1, MKKS, DHRS4L2, SEC16A, SVIL, TCF12, ABI1, NPIPA9, GPHRA, SNX19, AEBP2, GAK, NBPF9, OGA, CAMTA2, BBS2, CEP95, CMSS1, RPL36A, COPS8, PGAP3, ULK1, CLTC, TMEM80, ITGA3, SLC12A7, PFKM, ACBD6, GORASP1, AGPAT3, BTBD1, CALCOCO1, CDC16, LZIC, EMILIN1, TJP2, MICALL2, DCAF5, TUBGCP6, ECSIT, RASA4B, ERGIC2, PAPOLA, TEPSIN, FOXRED1, NOP14, STK24, IP6K1, HDAC5, SUGP2, SMIM11, WDR91, ZNF276, DXO, MED25, NCOR2, ACAD8, NEIL1, SMC3, C6orf89, COQ9, MORC3, TBC1D17, GNL2, ATPAF1, ZC3H7B, SMAD2, LMCD1, DYM, USP7, SRSF6, PDE6D, TTC3, UBR2, CLASRP, HDAC7, TGIF1, CUX1, BOP1, NUP54, SLC50A1, TPM1, CLK4, WWP1, TYK2, SLC12A4, ACSL3, NBAS, PAK1, MDK, CRELD2, FXR1, ACIN1, MCM3, THAP4, SCAF4, MKNK1, ARNT, MOV10, OCEL1, IPO13, ACO2, WASHC5, CXXC1, SYVN1, PDCD4, RTCA, AKAP9, DYNC2LI1, CDC25B, PHF14, BAP1, TRAF3IP2, ESYT1, SMARCA5, EHBP1, RCN3, RNF145, FLYWCH2, RUFY3, CERS4, SMARCA4, CRY1, SMYD2, NOL8, ZSWIM8, TPCN1, SUPT5H, TM9SF1, ZMYM4, MARCHF6, PIP4K2B, RPS6KA4, FDX1, UQCRH, QSOX1, WASHC2A, TMEM165, CGGBP1, SRSF7, HNRNPDL, TASOR, SRRT, MCM3AP, TANK, TRPM4, MADD, SCAF1, EIF4G1, ELOVL5, GMPPA, FKBP11, UBR7, PARVA, OSTM1, COPS2, MPV17, TPGS2, HLA-DQB1, SLC27A1, TBC1D3L, SGCE, YTHDC1, HARS1, XPA, COPS7B, PSMG4, TUBG2, CIC, ANAPC15, ARHGEF2, RDX, PPP2R5C, PRPF38A, ENOPH1, ABTB1, UPF1, OFD1, CPTP, CALU, ZNF524, TRAPPC6A, CHMP7, FBLN5, AHCTF1, FLYWCH1, DHX16, DENND10, PELP1, IP6K2, STING1, KDM2A, PARL, PPP4R3A, PHKB, PPP1R13B, TMEM204, PNPT1, PPP1R16A, UBR4, IBTK, JMJD1C, ELP2, TSPYL2, TEX22, SFT2D1, COPS4, CCDC90B, FDPS, LCMT1, KDM4A, COLGALT1, BAG3, BSCL2, POMT1, PPP1CC, DPF2, GLIPR2, THRAP3, SMG1, DTYMK, RPUSD3, KLC2, MORF4L2, TM7SF3, TCF20, XPO7, HAUS7, FAM131A, RPAIN, TARBP2, ATRAID, NUP214, UBA7, RNF10, RBPMS, LGALS9, BRD4, GTF2IRD2B, KDM5C, ERBIN, RNF213, IVD, TBC1D15, POFUT1, DMAP1, ATP13A1, USP34, YTHDF2, FAM53C, DIP2A, RNF166, LHFPL6, NDUFS1, DHCR7, POLR3C, STN1, FUCA2, GPN3, KIF13B, NSMF, AKR1A1, GTF2B, TNIP2, RPF2, PUM2, LIMK2, PCNX3, GOLM2, DDX17, RAB11FIP3, ZNG1A, NIPSNAP2, GADD45G, CNP, SIRT3, MRPL18, FZR1, ZC3H14, FLCN, CAPZA1, GATAD2A, THOC2, PEX2, DCTN2, POFUT2, TIMM50, ATXN2, RBM25, TOR3A, ZDHHC8, SNX5, GPS2, RNF115, WDR73, TFEB, MICA, CMTM3, NSUN5, NCSTN, ASCC2, PPP2R5D, RDH11, FBRS, ZMAT5, MFSD12, TRAF2, SHARPIN, DENND4B, TMF1, GPRC5C, PNO1, FBXO44, ALDH16A1, MACF1, RIN2, CMTR1, ANKRD9, MAP4K4, PLEC, ERO1A, DPM1, ODF2, PIGQ, CARM1, RPL34, CTNNAL1, TMEM63A, PNPLA8, OBSL1, PPP4R2, RABL2A, CETN3, MTIF3, ACSF3, MAPRE2, PRRC2C, WRNIP1, TPP2, PTPN6, TCERG1, CFAP20, ESYT2, EIF2B5, LDLRAP1, ASPSCR1, NAGLU, PWP1, GTPBP2, STAT3, OSBPL9, ARHGEF1, RRAGC, ZNF692, SNX4, CUL4B, FAF1, NKIRAS2, SCAMP4, PRR12, SCMH1, EHMT1, IFNAR1, MBD4, NPIPB12, PML, COA1, NINJ1, EPHX2, CRTC2, VOPP1, NAA15, RAVER1, FAM229B, ANAPC7, ELN, CNN2, NDRG3, TMED5, GOLM1, MCCC1, F3, BET1L, DDB2, DENND2B, GM2A, GNAI2, COMT, PPP2R2A, MGLL, ACOT2, LDB1, PHF11, CELF1, WDR46, AKR1C1, RUFY1, CHD2, CTSB, ACLY, KRCC1, IDUA, SLC52A2, ATF6, ZFYVE9, RASIP1, UNK, ZNF385A, FAM234A, ACD, PIP5K1A, KEAP1, SNRNP35, GLB1, SLC16A3, NPIPB3, PPP2R2D, TOX4, MTERF3, CDC42BPB, UBE4A, MARK4, ECHDC1, CAMK2G, EXOC4, HECTD1, UBE2D3, METTL22, TRIM74, CYBC1, FARS2, TMEM94, P3H1, AGAP9, FADS3, CCDC9, ANAPC13, SERGEF, TATDN1, D2HGDH, ZNF76, DIMT1, TTYH3, ARID1B, TIMM9, UFSP2, SFI1, CALD1, BTAF1, MX1, IFT27, AMOTL2, LSS, RGS10, AP1G2, CUL7, NELFB, ABCB7, DKC1, TGOLN2, EGLN1, FLT3LG, CAST, AKT2, LMF2, ERAL1, USP33, FTSJ1, YAP1, JMJD8, COA8, IGFBP3, PRP4K, FCGRT, SEPTIN10, SUN2, FPGS, CCNG2, INTS4, ANKH, MAPKAPK5, TEN1, NPIPA8, ATAD3B, HERC1, LYRM4, GALNT2, STXBP3, SLC25A23, PPP2R5B, TCTN1, HTT, CCDC59, TMEM219, DMTF1, GTF3C5, WASHC2C, CXXC5, B4GALT2, DDX59, FAM174A, CHP1, CCNY, ZNF384, PPP6R2, KRI1, RNF141, SCAF11, HAT1, FAM219B, NFKBIB, PHKA2, BPTF, AMPD2, ENTPD4, GCLC, AFMID, UBE2G2, RALBP1, MTARC2, TXNDC5, SUGP1, MAST2, DHX8, CHCHD7, RCC1L, DNPEP, PFN2, GLMP, SP100, PTPRS, PES1, PACS2, TRIP4, NCK2, IWS1, AP3B1, AIG1, GET1, ARSA, PDLIM3, PLRG1, ACOT7, TIA1, NR1H3, FHL1, CORO1C, DUSP22, CTTN, RANBP9, CEPT1, MLXIP, ERLEC1, DYNC1I2, ACAP3, EMC2, SIRT7, CCAR2, ZC3H18, IMMT, TECPR1, FN1, BAK1, NAA60, VPS16, HPS1, RMP64, RBM5, STRIP1, SUPT6H, DNASE1L1, ADAR, PITPNM1, UCHL3, CHKB, GCDH, HSPA14, RRP9, CCHCR1, DIAPH1, PDZD11, MINDY1, IRF1, COQ8B, ARAP1, KTN1, NGLY1, VBP1, IRF2, GPC1, UBE2Q2, NELFCD, BCLAF1, NOC4L, EI24, ARMH3, RNF123, DPH5, ABCF1, DICER1, STARD3NL, KDM3B, SEPTIN7, TCEA3, NOAZFP, U2AF2, LIPA, ZDHHC16, ANKRA2, GALK1, SPI1, NIT2, GGPS1, DGLUCY, USP10, PARP2, TMEM138, PTCD3, KDM2B, SLC35F5, KMT2E, CCDC47, MPHOSPH6, ALKBH3, PAXBP1, PSMD1, MTHFD1, NSD3, KHDC4, TSLIG1, SF3A3, ACSS1, MAPRE3, HECTD3, BBIP1, MED29, THEM6, PYCARD, FBXO3, GLTP, SPTLC1, SLC27A3, CLNS1A, EIF4G3, FHOD1, ZDHHC18, IMPDH1, NUP88, UBE2V2, VPS4B, MICAL1, HIRIP3, EEFSEC, ACP2, NFS1, BOD1L1, FURIN, CSNK2A2, MRPL24, REV1, SPART, B4GALT7, PRKAR1B, USP25, LEPROT, NUP205, NQO1, STX8, RHBDF1, CYTH2, TRABD, HDHD2, PCOLCE, THOC1, ZNG1B, CYRIB, NMI, SWAP70, IFRD2, SRF, PRPF3, TMEM101, GON4L, DAPK3, SMAD7, PLPPR2, JOSD1, ANKHD1-EIF4EBP3, DNAJB12, EP400, UBE2K, CYP27A1, NFKB1, TACC2, ADCK2, DCTN1, HTRA2, NAGA, CCM2, SIDT2, FAHD2A, CCZ1, SLC71A2, NCAPD2, ASAP3, CFAP68, TMEM126B, SPEN, API5, ZNF592, NBN, ZZEF1, FAM193A, ATG7, PIAS1, JMJD4, XTBD1, LITAF, MOCS2, ABHD14A, NUP133, TMEM175, TMEM131, TCIRG1, HIBADH, PARN, SLC15A3, DHX32, ZBTB17, MSTO1, DERL2, HIKESHI, PTP4A1, AGFG1, DUSP11, RNF14, MARCHF2, CD44, INTS12, IMMP2L, FKBP15, TSFM, EPRS1, UBE2O, CTDP1, CHD4, GALNS, SAR1A, SUMF1, MIA3, STAT1, YPEL3, RAB5IF, FBXW11, RHOT1, TAX1BP1, SUOX, PSMD10, MMAB, REPS1, MYO15B, MARK2, VPS37B, ARIH2, MBTPS1, LHPP, NAXD, ZFAND6, OARD1, SLC22A17, SMN1, SCO1, COMMD7, INO80E, CDK5RAP2, BORCS8-MEF2B, LAMP2, RRP1, TMEM70, CUL3, RABGGTA, ACAD11, PHF3, EXOC3, BAX, POLRMT, TSPAN15, VPS54, GUSB, TRAPPC14, TBC1D3C, CAPS, NOP58, VEGFA, RTL8A, LIMA1, BAIAP2, CARS2, TOPBP1, GGT5, KLF13, TBC1D7, USP36, PAM, MPRIP, LPCAT4, HP1BP3, MED14, NOLC1, FYRD1, RBM23, YIPF2, ACAD10, SPG21, DDX54, KLC1, RUSC1, UROS, EIF4A2, MRPL52, SLC9D1, MMS19, GLYR1, MXRA7, HPS4, SLC2A8, CASC3, MAN1C1, SIRT6, SYNCRIP, NPHP3, SURF2, AMY2B, SERF1A, CYFIP1, NCKAP1, SLC39A13, FBXO42, ISYNA1, RSRC2, APPL2, MGAT1, RRP8, EXOSC7, ATP13A2, ITPK1, SURF6, PRMT2, TSC2, REEP4, DDX21, TCEAL8, BRF1, TOMM34, FBXO38, PITPNC1, PPP6R3, SMARCA2, SLC25A37, FOXO4, C11orf24, CNOT10, WDTC1, UBE3A, TUBGCP3, RPUSD4, HUWE1, SLC8B1, ARHGEF40, NBPF15, TLK1, DLG1, COG1, SERTAD3, BTBD2, ATL2, SAE1, RFT1, PTDSS1, KANSL3, MAP1S, AGAP3, ATAD1, DPH1, HNRNPU, PRKACA, MYO9B, DYNC1H1, POP4, UBE2F, RNASEH2B, ZNF410, ANAPC16, TMEM184B, SPRY2, SRSF11, SCAMP3, SPPL2A, DCAF11, RAPGEF1, GGA3, ALYREF, SETD2, PRKRIP1, ADIPOR1, TP53I3, UBA3, DENND5A, PCSK7, RNF41, CDS2, CAPN15, EIF2D, RAB28, SLC25A46, DPM2, XRCC1, LARS1, NBPF26, WDR59, B4GALT3, DNAJA3, MAPK9, AP5Z1, RABEP1, ST6GALNAC4, UBR5, VPS37A, FAM193B, MAD1L1, MFGE8, NCK1, SMS, HSD17B8, LEPROTL1, CUL4A, IFT172, NUDT16, PCCA, PDCD10, LMBR1L, MAZ, TRAPPC12, MCRS1, PEMT, CHD1L, METTL3, THOP1, TNRC18, LGALS8, SON, MTOR, PHKG2, CC2D1B, ITSN2, CUTC, DEF8, CD40, TRAF4, POLDIP3, ELAC2, PCCB, C1QB, NUDT9, TNK2, PLCG1, EIF4E2, NOP2, ZNF33A, ELL, DNAJC10, ANAPC4, INTS10, POLR3GL, TRMU, HRAS, EHMT2, TIMM17B, VMP1, EZH1, SNCG, SPG7, CRTC3, ZDHHC1, UBE3B, PTPN18, PTPRA, PYGL, TRA2B, ACBD5, QKI, NUP188, CTBP2, TOR1AIP1, SLC35B2, BAZ1B, NAE1, CARD19, PSAP, DDR1, CERK, PTPA, MED12, COQ6, UMPS, HACL1, HINT2, IL17RC, VPS36, FNBP4, NUDT16L1, CHURC1-FNTB, RGS5, NDUFAF8, GTF2IRD2, NEK7, DVL1, SPECC1L, TYSND1, UPP1, AKAP8, USP15, SMAD4, MAP7D1, PPHLN1, SHKBP1, MARK3, PATL1, PPP1R8, DNM1L, TMEM9B, YJU2, OMA1, VEZT, CLINT1, ELP6, NOB1, SLC25A28, RNASEK, CD46, ABCB8, SCNM1, ANKRD37, PANK4, ZNG1E, DVL2, MAP2K1, ARPP19, VPS9D1, FASTKD4, CCDC50, ME2, DGCR8, TSC22D3, MKRN1, APTX, REXO1, EML2, EPS15L1, ELP1, SMOX, SIL1, ZBTB48, MRPL58, RNF149, YLPM1, HAUS1, SNX8, KRR1, SLC4A2, ZMIZ2, NSDHL, ABHD8, MED15, LSM7, MTRR, SMIM29, TNFAIP1, RANBP10, MED16, GDE1, PCGF1, POLG, PIK3R1, ARHGEF25, TIMCC, CDC42SE1, ANKRD13D, SMPD4, ILKAP, SEC31A, PTDSS2, PPP2R3C, COPZ2, DHX30, TMEM128, FAM120AOS, MRRF, PCID2, CARS1, SEC13, NAT10, MIX23, NPEPL1, DDX49, MTA1, TAF1C, NAT9, USP20, MAPK8IP3, PLOD3, CASP9, RANBP3, RBM10, ATG13, NOTCH3, GCA, ZDHHC7, NBPF1, MPHOSPH8, IPO4, PLEKHH3, STAT5B, RAMAC, MTURN, CCNL1, UQCC5, SMAD3, ACACB, DHRS12, PGGHG, C6orf136, MRPL13, SLC35B3, C4A, PLSCR1, NECAP2, GMPS, RB1CC1, PLEKHB2, CIAO2A, CES2, B3GAT3, DNAJB6, TM2D1, USF2, DDHD2, KLHDC4, EXT2, RNASE4, UTP6, CSRP2, BCS1L, DESI1, PGM3, CAMTA1, GRK6, DAGLB, DMPK, BUD31, NPLOC4, FAM120A, THUMPD3, CCDC22, HYOU1, PTPN9, UQCC1, RILP, HARS2, PARP4, POMZP3, HOOK2, RMDN1, ABCA5, EMC8, ABCF3, GART, TTC17, SCARB1, POM121, PCGF3, SLC6A8, TOR1A, SYMPK, UBE2D1, ASL, GBA2, CCDC107, USP24, TRIM4, AP3S2, DHRSX, EIF2AK4, RAD23B, ACOX3, ANKZF1, SUPT16H, PARP6, USP4, PPP1R2, PIGO, AMDHD2, ADK, MRS2, OGFOD2, NIPSNAP3A, DGKA, LONP2, DKK3, ABCE1, TMEM69, TCOF1, SHC1, FABP3, NPIPB4, GTF2I, DPAGT1, PRPF4, TMEM9, METTL25B, CKS1B, APBB1, YIPF1, SLAIN2, NCOR1, TTC4, HNRNPR, SZT2, SFPQ, SUPT20H, PDHX, RSAD1, TPST1, CANT1, SPAG9, WDR81, EPS8L2, DMAC2, PPP2R5A, NRBP2, ZNF513, SBF1, CFLAR, LTBP3, CRYZ, ARL1, SMYD3, AKIRIN2, REXO4, PHF12, FEZ1, GTPBP1, MTMR3, PDE8A, CTNNBL1, PGS1, PI4KA, EPB41L2, SREBF1, DOCK6, TASOR2, NCDN, PON2, SIN3B, MAN2B2, ARL6IP4, ZBED11, PGAP2, RNF220, SFSWAP, PHF1, ELF2, R3HDM2, AKR1C3, FARP1, MXI1, FXN, MACO1, BFAR, TXNDC15, COL1A1, HNMT, STRN4, SH3BP2, RABEPK, USP48, ENOSF1, IKBKB, SRP9, HEATR5B, TBK1, ALG5, PEX1, NR2C1, HSPBP1, PLEKHM2, INTS1, DHDDS, SNTA1, SLC26A11, HDAC6, E4F1, CEP192, LZTR1, SLC30A9, NIFK, NCLN, RFXANK, TBC1D9B, NFIX, SPRING1, NPDC1, SYNE1, FUZ, PCM1, PTGES3L-AARSD1, MAIP1, TMEM183A, STK17A, PIGP, NUP107, RCHY1, RUSC2, PYGB, ORMDL3, DEDD2, CENATAC, PLD2, NBPF8, RABGGTB, GPNMB, PHYKPL, IFT43, GCN1, PTEN, TAOK2, PEF1, ZCCHC17, ASNSD1, TRIAP1, AXIN1, CHRAC1, SWI5, TBC1D10B, EFEMP2, RNH1, DEK, RHBDD2, MATN2, SERPINH1, RILPL2, KATNB1, CEBPZ, PTPMT1, SLC35E2B, VAPB, PHYHD1, SPIDR, TSLIG3C, ITPRID2, CCDC159, MAN2C1, FTO, ZFC3H1, C1orf52, NCOA4, CCDC25, EXOSC2, FYN, ARPC4-TTLL3, EFEMP1, TNPO2, PSPC1, ADD3, CPNE2, DELE1, CMAS, ANKRD54, USP5, TSEN54, SORBS3, KHSRP, ACBD4, ANKLE2, SERF1B, PLEKHM1, NUCB2, RNF103, ATG5, RNF126, BCL7B, NR2C2AP, TMEM120A, SRSF10, ZFYVE27, NUP93, DRG2, SSH3, TTLL12, NCAPH2, UCKL1, CCNQ, PDCD11, STK16, SEC63, ZER1, PCMTD2, BRD7, HNRNPA2B1, SUCLA2, ETNK1, DNAJC1, FOSL2, ITFG1, GRK2, NOL3, SGF29, ARL8B, FIP1L1, TP53BP1, CLN6, SIRT5, NEK9, XPNPEP1, EIF2B2, CTSL, ENTR1, SNRPB, UPF2, LSR, PAN2, SAMHD1, TGFBI, CNNM3, KIFAP3, OSBPL2, MTMR10, PDCD6IP, DDAH2, ATAD3A, IFT52, SLC25A1, ADSL, RHOQ, CASKIN2, TNFSF12, DNAJC21, PDCD2, SCFD1, BAG6, SPATS2L, PHC2, SMARCB1, ALDH4A1, UGDH, USB1, RPRD1A, RETSAT, PSIP1, EFCAB14, SZRD1, ACTN1, GGT7, AP1B1, APBB3, ZSCAN18, MRPS31, OPA1, RCE1, SMCHD1, SEMA4B, DLST, RNF13, TTC38, RNF20, HNRNPH1, MTERF2, MRPL42, UBTF, KLC4, EAPP, TLE3, CYB5R1, IFI16, ZNF598, NBPF11, CYB5D2, KANSL1, EMP1, EIF2B3, SVBP, MGRN1, PDXDC1, ACSF2, BRD2, ASPH, BEX4, KATNA1, SGSM2, METTL13, MIA2, TFCP2, GSPT1, KLHL24, GOSR2, KIF22, PXK, ACBD3, PCK2, YIPF4, UTP4, NPEPPS, TBC1D22A, MAP4, PPP4R3B, ZNF768, MCOLN1, TRIO, VPS52, CDIP1, NPIPA7, NEMF, TK2, TMEM11, HERC2, RNF4, BUB3, PEDS1-UBE2V1, ZRSR2, SCRN2, NIPSNAP1, TFDP1, VCL, OAF, GPAT4, APOL2, DCAF15, ZGPAT, TMEM126A, FBRSL1, TBC1D3D, MTERF4, FAAH, KIZ, ASH2L, MKNK2, PPP2R1B, ECHDC2, CABIN1, PCYT1A, FAM89B, ESAM, NOP16, MICALL1, TCEAL4, GET4, TELO2, WASHC3, GTF2H2C, PEX5, ILK, PKIG, ACOT8, PRKAG1, INPPL1, RIOK3, THAP3, MAPKAP1, RNF185, MRTFA, CLN5, PPT2, TMEM134, NMRAL1, FCER1G, WRAP73, LRRFIP2, LSM12, NUDT4, PDS5A, PPIL4, UBE2A, PPP1R12A, NPC1, MEMO1, ADPRS, TNXB, SCP2, THADA, CFAP410, NUBP2, FGFR1, NDUFAF2, PITPNB, PNKP, CTR9, SLC20A1, TJAP1, GOLGA2, ABCB6, EMC9, KIAA1191, RBPJ, ABCD4, SLBP, SYNGR1, TAF6, ZFTRAF1, GNS, YME1L1, RPL7L1, UNC50, TLE1, SULT1A1, YWHAZ, FAM3A, RANGRF, SNRNP200, STARD7, XYLT2, STRADB, FBXO25, C2CD2L, MRPL23, EIF4A1, NMT1, PARP10, MTUS1, WWTR1, ENTPD6, PNISR, NT5C2, BCKDHA
